Source: Rummagene, which extracts columns of genes from supplementary tables. Genes are given as human symbols even where the study used another organism, and not in the table's order.

Genes (2386): BLTP3B, DHRS7, SREBF2, CNNM4, LAPTM5, NR1D1, ZRANB3, CD2, FAM186B, SEC62, CACNA1D, TFE3, SAMD5, ZFHX2, EIPR1, SAMD3, NMNAT2, UNC5C, INPP5A, NIPA1, TENT5A, RHOBTB2, SKIDA1, IL18, CHD3, GNB4, SLC36A1, DDT, CYB561, CTSL, CD24, MARCHF2, CCNYL1, RAB23, TTLL1, BBC3, TENM1, ASAP3, MCFD2, MTCL2, NT5DC3, MS4A10, ERG, RAB9A, PARP1, CDC25B, CD2AP, ZFPM1, KIAA0040, OSBPL3, RND3, MET, COA7, RNASE6, SLC7A11, GPRASP2, MARCHF8, ST14, ZNF300, STK38L, FANCD2, MPV17, PLAGL2, TPST1, SLC35G1, PAQR6, IRS2, NFE2L2, ZNF630, MCM2, ELOA, NCOA1, ATF3, ZYG11B, ADGRL1, COL8A2, LRRC1, ZBTB33, TSPAN10, SYT3, SMYD3, STAT5B, CCDC149, HOXB2, CTSW, IER3, PRELID2, CNIH3, FAM219B, NCKAP5L, STARD5, WBP2, CPQ, SNAI1, ITSN1, S100A5, SCARB2, OPRL1, BIRC3, GATM, MYO1G, SIGLEC15, CAMK1, MGAM, ELL2, CMTM8, RHOF, PTGR1, ZFAND5, GABBR1, HK2, PLEK, DENND10, CBX6, HS3ST2, ZNF395, CENPM, SLC22A16, NIPAL4, RASAL1, WDR31, TTPAL, TINAGL1, FSCN1, ITPKA, NAA40, SEMA6B, ZNF683, MYH7B, LSMEM2, RUNX2, TNNT3, MTMR1, MAD1L1, ZDHHC19, KIF5B, LRIG1, GRAP2, THBS1, SH3PXD2A, CAMK2B, NR1H3, CLDN15, KIF26B, KLF5, C11orf42, TMEM156, ZNF662, THBS2, NOL6, CEMIP2, PRDM8, GGT7, SETBP1, C9orf152, C2, CTC1, TCTN1, STK39, KIFC2, HSPA5, IER5L, NCKAP1, FMNL2, SAP30, FUT1, IFIT2, LRFN4, HMGB2, KCNIP3, IRF9, CCPG1, CNGA1, SEMA6D, RETREG1, H2BC26, CCL5, ODC1, NR3C2, MROH7, RASA1, SEMA3C, SLC6A6, CCND1, GPR176, MAML3, CD164, FGFRL1, KRAS, MGST1, KAT2A, KRT25, SPOPL, SOX4, WWP1, FCRLB, TIMELESS, DRC8, MAP3K1, CDADC1, BANK1, ZC3HAV1L, VDR, SLC1A2, OSCAR, WSCD2, WHRN, BICC1, ABCA1, P2RY10, METAP1D, PIGL, LONRF3, RIC3, FAR2, FRMPD1, PRPF40B, SLC67A2, ERC1, GNAI1, FBXL8, ZNF503, LAMP1, ADA2, OSR1, ZDBF2, INSIG1, NUDT16, IFT27, FADS2, PPP1R13L, HELB, ZBTB16, ETV1, LRATD1, ARV1, PTH1R, PAX5, TPCN2, VEGFD, ZNF697, CRYBG3, FKBP14, CDC42BPA, ZNF397, ZFP92, CLEC2B, BMPER, CD200, RB1, PLA2G15, HID1, ALPK1, TNFRSF13B, PTCH2, ZNF496, PLEKHA6, CAMKK1, CTSD, MOSMO, STYXL1, ADPGK, KNOP1, BRPF3, APLF, PABPN1L, CA2, STARD8, METTL27, ZNF831, GSTM3, SLC6A12, NCF1, GAPDHS, USP53, CYP2S1, CNEP1R1, INTS1, SLC31A1, CD300C, ZNF789, RNF166, PLEKHG5, H2AC8, FRMD4A, HSD11B1L, DOK3, TLR6, FCRL4, RNF149, GLIS3, CAVIN2, PIM2, ANKRD31, ISYNA1, ETS2, ETS1, SLCO5A1, IFT122, B3GALNT1, LRRC4B, SNX16, KCNH4, PLA2G4A, TENM4, MITF, KIF2C, PLIN5, SLC35F2, ZNF268, CHIT1, KLRB1, HMGA1, GNG10, CCDC146, GCNT3, ASAH1, MARCKS, LTC4S, ARID5A, PMAIP1, WIPI1, SBK1, MDN1, KLF6, F7, PRKCB, VGLL4, TLN2, LTBP1, WNT9A, SCARB1, NUMB, FOSL1, SAMD12, C19orf81, PPAN, STRIP2, BAIAP2L2, SH2D2A, INAFM2, SLC16A6, CCDC134, HDIP1, TMCC3, TNFRSF13C, SMIM8, CATSPERQ, TNFSF14, AGFG2, DBN1, ELOVL6, MFSD1, ZSCAN25, NUAK1, MFHAS1, NOD2, KLC2, TP53I11, C1R, ANKRD28, SMIM9, AAAS, IL7R, KLHL2, RBL1, MCUB, PYM1, ITIH5, TMEM92, RBM7, SLC1A5, TWNK, TNFSF12, ACCS, CA13, DNAH3, ALDH2, RCOR2, PINK1, ZBED2, JUN, GPATCH4, FGL2, PDF, S1PR2, SALL2, CH25H, DGKH, BOC, SERPINE1, TMEM140, MTLN, IL12RB1, LGALS3, WIF1, HS1BP3, RAPGEF4, NCLN, TRA2B, MAP1LC3A, PIK3CG, CRYAB, PLCB1, LMTK3, MPZL1, CDK18, SOS2, DEUP1, TRIM72, CDK2AP2, G6PD, PLB1, KCNJ14, FCHO2, MXD1, MMP16, XCL1, NFIL3, MTSS2, DSP, TNFSF13, PITPNM1, TMEM65, HELZ, SLC4A8, SLC66A3, DPP4, PALD1, MRPS26, MIER2, SQSTM1, RAB3IP, TEX9, RESF1, LYAR, CYP51A1, SNX33, PKIA, KLF8, TMEM170B, SNX15, PTPN1, FAAP20, IGSF6, NLRC5, ADRA2B, CD37, GADD45A, ATAD3A, B2M, BACH2, OTUB2, ALDH18A1, CACNB3, RSAD1, GNA12, MAP9, TSR1, AIF1L, DYSF, ZSCAN26, GHDC, PHETA2, POLD1, NT5DC2, PIK3C2A, NKIRAS1, RUFY4, AURKB, C5orf63, LGALSL, NIBAN3, HIVEP2, SLC22A17, TNXB, ANG, MYOF, ACP3, FBXL3, RTL6, TMEM201, CREB3L1, NEIL2, SYP, ADAM17, CDH1, ENAH, B3GNT9, ORMDL3, FGD1, GPER1, MRPL11, CD80, TEX14, SELL, DHRS9, PRKX, TMEM82, PIGF, TECTA, CKM, COL19A1, GIPC3, SHROOM1, ZSWIM2, ADAM19, UBE3C, TRANK1, IMPDH1, VARS1, TRPM2, SLC38A2, EVI2B, ZNF619, RFTN1, GPR141, ZC3H12C, ARHGAP8, DECR2, IL10RB, TNFRSF21, GSDME, IL27, CACNG6, F10, AKR1D1, CRABP1, PGD, EPAS1, CFAP54, LRRC18, PALLD, SLC45A4, CTTNBP2NL, C21orf91, SEMA5B, GFPT1, ENTPD6, PELI1, IL1RAP, DNAAF4, FZD3, HMGCR, CD101, PLK3, CTSK, TMEM70, CD34, CD47, ANKMY2, WEE1, RNF13, ZNFX1, SCRN2, TRIB3, C11orf52, TG, GBE1, SEL1L3, TTC27, PIP5K1B, ADAMDEC1, HK3, NEK7, RNF24, SERPING1, PARD6B, PARPBP, A2M, SAMHD1, ARL5B, H2AC20, IRAK4, SPEF2, RASL10A, SPIN1, LMNTD2, SLC4A10, DCUN1D3, TM9SF2, TNS1, RAB1A, RAX2, EIF2AK2, SLAIN1, GNPDA2, MPI, VCPKMT, ABHD18, PIP4K2C, IQCC, ALDOC, FNBP1L, HTRA3, NFIA, APC2, PCOLCE, NEDD9, EGF, DNAJC13, CLN8, IFNGR2, PWWP3B, HSD17B12, ADGRG6, SYN2, ATP1B1, EFNA5, CLEC12A, ANGEL1, CD74, SP4, ANXA6, PKLR, LRP11, SLC25A25, SCNN1B, TNFSF13B, MS4A7, NFU1, PDXK, TUBB2A, SLC35F6, TMEM71, FLT1, ARHGAP5, NUBP1, ARMC2, ATP6AP2, DMXL2, UBXN11, TUB, NLN, ZNF362, TGFBR2, CIT, WDR45B, ADAT2, LZTS2, SLC4A4, PHF19, PPT1, METTL1, SLX4, CDH8, ZNF35, TTC39B, NRGN, MATCAP1, ZBTB45, DGKA, VWA8, CDCA7, FST, MRTFA, ABHD17C, TMEM238, LAPTM4B, ACAP1, DNM1, RORC, SLPI, FARS2, MED12L, MSH2, PAPLN, SAG, DENND1B, ADARB1, TTC13, NUDT12, GHSR, LTBP3, CREBRF, NDRG2, SGSM3, NPL, IFT43, TMEM26, CHL1, G0S2, ALAS1, FAM177A1, PNKD, FLT3, H2AC21, FLOT2, FLACC1, VPS13C, APCDD1, NPM3, MST1R, TMEM60, SLC9A7, LZTFL1, BCL6B, OAS2, STAT5A, TKTL2, RGS6, RINL, ZNF470, KIFC3, PRKCQ, CHST15, HR, CDK14, CCDC112, ABTB3, TSSC4, KIAA1549, CCDC68, P2RX1, SLC26A2, GOLM1, B3GNT5, KCNK16, CCDC9B, GCLM, SERPINF1, RTBDN, TTC9, HOXB4, STRBP, ATP9A, PLPPR2, KBTBD11, KCTD16, GGT5, RPTOR, XPNPEP2, UHRF1, DNAH10, LYST, TK1, OCLN, YPEL3, AP1S2, TIPARP, FMNL3, SYTL1, TRAF5, MMP19, CLCN3, CEP128, COL16A1, PPEF2, UPK3A, TRAPPC6A, RHOC, SS18L1, NFE2, DNAJC25, FAM89A, CBX7, PPARG, RAB40B, CD69, CNKSR2, LAMC1, ACSF3, POLD2, SLC6A4, TCP11L2, SLC3A1, DST, FBXO24, ACSL4, SLC1A3, TJP2, C6orf163, SDCCAG8, TMEM106A, DPEP2, UGP2, GDPD5, GPAT3, MFNG, CYB5R1, SERPINF2, TUBA4A, PTGDR2, BCL9L, NOS2, CPM, SNX7, PRR5, SHOC1, ARID3A, CMKLR2, LRRC20, CTSC, ADAP2, CYP1B1, TMEM145, E2F8, DNAJB5, CC2D2B, EGFR, FBP1, HCK, SLC38A7, UBXN8, CNN2, CARMIL2, ZDHHC15, SGK3, RGS1, FCER1A, TMEM233, CAPSL, FXN, DNAH12, RAB39A, VRK1, C3orf70, RRP8, RASL11A, CELSR2, IKZF3, CRACD, CFAP91, SRGN, AQP3, CASP3, SESN1, CDS1, EPS8L2, FHAD1, EBI3, CNR2, CASKIN2, SNX21, MISP, MB21D2, RTN2, PLA2G12A, BCKDHB, LARGE2, CDC42BPG, GRIN2D, IMMP2L, TREM2, BCL2L15, PTPRC, WDR4, TMEM53, MAP7D2, FNIP2, FZD6, BBS9, TNIK, LCP2, FOSL2, ZNF577, CCDC33, RNF114, RAB44, ZWINT, HGF, GNAT2, SPMIP6, MSI2, LIN7A, TRUB2, RHBDF2, SCN3B, PHLDB1, TRAF3IP2, ARFIP1, SEMA7A, RNASE4, PGLYRP1, GSTCD, PCDHGB1, SCN2B, TMCC2, ADAMTS2, RAB34, TMEM51, MOB3B, P2RY14, RAMP1, ABCB9, SLC3A2, LPAR6, ABCC2, HVCN1, UPP1, MTHFR, DOK6, MYCBP, ARL14, SLC19A2, BCL7A, LAPTM4A, PPP1R14A, PURG, MROH2A, MCC, STXBP1, NEBL, ARVCF, ZCCHC2, KRT23, TLCD3A, DUSP8, APEX1, SORBS1, APH1B, INSRR, SLC41A2, C11orf71, CCR10, TMEM43, SHCBP1L, PLA2G7, LIPA, ELAC2, PPP2R2A, PIGH, RAB37, AKR7A2, DCTPP1, NOL4L, MSL2, CACNA1C, COQ3, MAPK10, TRPS1, SBK2, GREB1L, CTRC, KIF1B, TAMALIN, AMER1, COA5, KCND1, NCF4, TMEM59, PACSIN1, SELP, PRKD3, NAAA, CLU, EHF, TMEM132A, KRABD3, HEPACAM2, CHSY1, CCDC186, SURF2, SPIC, CCL8, BMX, MAPK8IP1, PNRC1, CD164L2, MCF2L, ZNF37A, ANPEP, LTB4R2, SYN1, MSL1, NUAK2, MACROD1, IVNS1ABP, RNF170, EPHX2, DRC7, NPR1, OPTN, ALOX5, SOX12, OTOF, PTGS2, C1S, ADGRG5, CCDC6, ABCB6, XPNPEP1, QKI, ZDHHC4, SEMA6C, RAB15, CIDEC, ASB2, NLRP6, INPP5B, IFNAR2, GNG7, MNS1, F13A1, MCL1, HACD2, AP3S2, TAB3, SDC3, ACOT6, CHRM3, SOCS3, RIGI, TIGD5, TESPA1, SERPINA1, TLDC2, LHFPL5, IL21R, FSD1L, YBX2, PELI2, BTG1, LIMK1, FBXL5, ESRRB, CCL22, ZNF507, MICALL1, ZFYVE9, ERRFI1, WFS1, NCK1, S1PR1, MMS22L, SPIN3, TUBA8, MORC3, ZPBP2, SLCO4A1, PAQR5, HNF1A, BCL2L11, PHC1, CD302, TGFB1I1, HSPBP1, UBR2, TSPAN2, SCX, LRRC70, ARNT, ZFTA, GDI2, CWF19L2, AACS, RAP2A, NOP14, RAB10, TMTC1, NOCT, ATP6V0A1, SUN2, NADK, GRHPR, CEACAM16, ESYT3, VCL, TRIM45, CBX8, CCDC50, ABHD11, PTBP3, CLK1, NUP93, CPT1C, MYO1C, FOXN2, PASK, BIN1, TNIP3, CARMIL3, IL2RB, ABCA3, SLC27A1, TP53INP2, GAA, TTLL4, MERTK, RUSC2, PLAU, ETFRF1, LPXN, GINS1, HGH1, SLC9A1, SP3, CETN2, PRSS27, EXTL3, DOK2, PLEKHM3, DTX1, NRN1, SLC35E4, RIOK3, KIF4A, ARL8A, RALGAPA2, TRPV4, SLC29A3, GPR15, FTL, PRAM1, SERPINC1, TNF, PIDD1, PPP2R5B, IGSF9, PTGR2, IRF4, CRYZ, CCR7, ATP11A, GUSB, GIMAP2, RPS6KL1, POGLUT2, CCDC86, OASL, BEST1, ANKRD29, CHTF18, ADAMTS6, MSRB2, C4BPB, OLFML2B, CPNE5, MMP14, ULK1, KIAA0513, MYLIP, HSF2, TIMM17A, PRKAR2B, CBFA2T3, MGST2, CTLA4, WASHC4, GTF2IRD1, ATIC, MPO, FOXS1, PNP, ITGB3, ACP2, DIP2B, YWHAH, NAT14, SERPINB11, YPEL5, SLC12A2, TNNI2, CHPF, SAMD9, GSTA4, ARMCX4, HEG1, SGMS1, GNS, PDE4D, COQ10B, CIART, AIG1, TNFAIP3, PODXL2, HECW2, ARL2, TRIB2, ZNF473, ENTREP1, SACK1H, TMOD1, ACACA, PLA2R1, CCDC85A, KLHL35, PAPPA2, BAZ2B, KCNK5, ARHGAP15, DZIP1, NDRG4, MARCKSL1, OSGIN1, SPIDR, KIAA0825, SHISA5, KLF7, DEPDC7, REXO4, CD207, H2BC5, TREM1, FKBP15, H2BC10, PLXNC1, SORBS2, FBXO15, NECTIN1, USHBP1, SEMA3B, HELLS, AHI1, LRIF1, MEAK7, FNIP1, PDE8B, FLVCR2, KLF15, CENPC, TPMT, DPP3, RYK, SHC3, CXCL8, RNF130, FAM171A2, DPH1, NACC1, SLC27A3, NT5C3A, STAB1, ZMYND15, FGFR1OP2, H6PD, PSD2, RNF19A, ORAI3, MAML2, COL5A1, TXLNB, APPL2, CACNG8, PGBD1, SLC8B1, CCDC159, SNRPD1, NOLC1, PRR5L, MTMR12, HOMER2, RUBCNL, GSTO1, PJA1, FOXP4, ACTG1, CYP4V2, ITM2B, TNNT1, SLC18A2, CYSLTR1, PCK2, ATRNL1, UACA, AVPR2, MCF2L2, USP15, C11orf97, LIMD1, AVPI1, HIF1A, EBP, GIPR, MOCOS, MDH1, JAZF1, IRF6, TCEA3, BAHCC1, NCAM1, RNF217, DRAM2, IFT81, LGMN, METTL26, LGR6, SEMA4C, L3MBTL3, MYB, ARRDC4, MGAT5, KLRF1, CCDC120, RUNX3, PADI3, PKN3, WDR35, GPR171, DAGLB, JUP, RGCC, MEX3B, POLE, CRIM1, SNTB1, B3GNT2, GPR84, ANO10, P2RY13, DNPEP, AGAP2, ADORA2A, MYO15B, TPM2, CYP11A1, SGPP1, GSR, SYNGR2, EIF5A2, SH2D4B, GINM1, STK3, SH3PXD2B, SFXN2, MYOM2, VAT1, GPNMB, CACNA1A, MORC4, CEBPD, LASP1NB, SLC2A1, BCAR3, MAPK13, HIC1, MDFI, MCTP2, NRG1, CFI, PHKG1, C1RL, UBE2T, INPP1, P4HA1, CENPF, IL1R2, ASB7, SLC27A4, SDS, DUSP1, PNMA1, LTBP2, ARRB2, CCRL2, SLC38A1, PLBD2, YTHDF3, ZNF446, CAND2, ZNF213, ATP6V1B2, NETO2, MAP4K3, NANS, COL18A1, MAP1LC3B, MYBPC2, B9D2, PLXNB2, ZKSCAN4, UBALD2, LAX1, CD52, AHRR, NDFIP2, PYROXD2, AVEN, MAOB, SFN, ICAM3, SFMBT2, STN1, ENGASE, ZDHHC21, TMEM120B, SLC25A15, PDE6H, HECTD2, RAB29, XIRP2, IFI44L, TRPM4, GEN1, BCL2L2, MTMR11, CEP192, SEPTIN10, SIPA1L2, DNMT3B, PAM, TM6SF1, MSTO1, RASSF7, CCDC83, ANXA1, CD5, ST8SIA4, SYNPO2, MACROD2, RNASEL, ATF7IP2, SIRT1, LPAR5, THRB, ANKRD45, NPC1, GLP1R, MTFP1, CXXC5, TBC1D12, ARSJ, PLXNA2, INTU, HACD1, CD38, BCL11A, MILR1, PRRT1B, CDCA5, ZNF354C, ZNF502, ADGRE5, MDK, PPFIA3, RASSF6, TCAIM, APOE, WDR90, ZFP82, ANKRD24, TSTD1, COL13A1, SLAMF9, SMIM35, LRRN2, OGFRL1, KCNA3, PARP8, MPZL3, NCF2, PGCKA1, NR4A1, PKIB, SSC4D, MRPS12, TTC39A, ATP10D, TMEM87A, P2RY2, HIPK1, GIMAP8, UCP3, AMZ2, CTTNBP2, HNRNPLL, PACRGL, ITGB5, RHOBTB1, PRKAB1, CHLSN, BOP1, DDR1, RAMP2, RAC3, CACNA1G, SEPTIN1, PEX11A, RUVBL1, CCDC34, RIPK3, CNRIP1, NDEL1, SERTAD1, PPM1A, VMP1, CCR6, PPA1, GP6, SMTN, RNF19B, COP1, CMKLR1, PCYOX1L, DAPK2, NLRP12, TYMS, TFAP4, AZU1, CCL3L1, AKT3, KLHL42, SC5D, KLHL32, C11orf65, SOCS2, PAK6, AFG2B, DNAI7, LRPAP1, INKA2, CHRNA9, MRC1, LSAMP, KREMEN1, VEGFB, RAB19, SPHK1, TMEM177, TSPYL5, SMCO4, SQLE, KCNIP2, PRNP, RSAD2, ZNF689, PLCXD2, ACTN1, HAUS4, ITGAL, CERS4, EAF1, CIITA, IFT56, SLC22A5, SERINC5, ABHD5, GRAMD4, NXPE3, FOXO3, TTYH3, YOD1, SPRYD7, LGALS8, PARD6A, SLC43A3, RENBP, ELL, SORCS2, GASK1B, ITCH, GLO1, DUSP16, TMEM50B, RHOQ, SLC30A1, FCAR, SERPINB2, CYP27B1, SLC10A1, SYCP2, CASZ1, F2RL1, IFT22, TNFSF9, MTMR4, TMEM40, ABHD10, NLE1, MID2, CSF1, PARVB, CELSR1, TEK, SIRAL2, RAB3IL1, NEURL1B, FAM167A, FRS3, ALDH16A1, PDCD2L, PAOX, SAMD13, SPATA46, CTBS, ST18, CDC7, PLPP5, TFDP2, QPCT, IGSF1, ADGRE3, MLF1, CERCAM, TPCN1, UBTD2, ARID3C, MAP3K20, MIGA1, ZBTB7C, IFT54, SBF2, CADM1, LRRK1, BRI3BP, CHIC2, SRXN1, DDR2, MYEF2, MAGED1, SLC7A5, S1PR5, CCL4, INHBA, MARS2, AQP5, CKMT2, URB2, SLC24A5, AMIGO2, PPM1J, RNF11, TRAF7, SHOC2, NTRK1, KCNQ5, KIF13A, JRKL, SERINC1, ZBTB46, LAYN, H2AC6, CATSPERG, RUNDC3B, NEIL3, DHX34, MMP9, SOD2, BUB1B, ADM, KCNRG, VCAN, SLC24A4, RGL1, TEDC2, FCGR1A, KIF1A, CHAF1B, RNF144A, TBC1D8B, ADCY9, PPFIA2, FAIM, NUDT6, FAM13A, UGCG, EPS8, SEMA3F, CFAP157, KIF7, TP53I13, TLR10, GALE, GATA4, ACOT11, FADS3, SBSN, FUOM, ACOD1, MGAT3, CD8A, GMNN, PAIP2B, IL4R, MYT1L, PLEKHA7, ABCA5, SLC5A10, PNPLA6, GRTP1, PAG1, PALM, SRM, PYGB, FGF11, LY75, EMILIN1, HPSE2, HAUS1, CALCOCO2, ADAMTS1, KIF20A, DNASE1L3, MYORG, DEPDC1, VLDLR, TNFSF18, VPS37B, MAP3K9, PROKR1, TIE1, AGPAT5, AMPD2, RHBDL2, ECI2, GALNT15, NOL9, TMEM231, RHOH, RAI14, DLL1, TLR1, LYZ, TMEM52B, IFIH1, ZNF304, DUSP18, RAB3D, PYGO1, PARD3B, HERPUD1, IFNGR1, TMCO1, MYBBP1A, SERPINB9, GADD45G, RNPC3, ODAD4, SLC25A1, TBX21, GPR4, MPPE1, ENPP3, SEZ6L2, ZNF783, ACSS3, RIT1, NCAPH, ABCA6, GIN1, P2RY6, PRR33, ISG15, MGLL, WDFY4, PRIM1, PLEKHA8, PLAC9, FBXO32, NCR1, LDLRAD4, DNMBP, PDXP, ANKRD66, TYRO3, RAB30, PDE4B, PANK1, NYAP1, VNN1, DEXI, SEMA4F, SSH2, MIIP, SUV39H2, ZNF711, CC2D2A, MIER1, ABT1, IPO11, ICA1, ZMIZ2, BTG2, DNAH5, KCNC3, LONRF1, CECR2, BAG2, CHEK2, CDHR5, ENPP4, NOA1, ZEB1, ABCB8, GPCPD1, XPR1, CIDEB, WDPCP, RPA1, BEX4, HOXB3, PLSCR1, PTGER2, SLC30A2, GPRIN2, TMPO, AFF3, TMEM9, TIMP4, PLXNA4, MPP4, FREY1, MYO5B, GLA, AHCYL2, LARP1B, DYNC2I1, VASH1, ARHGAP32, PDE7A, SIGLEC1, CACNA1S, CYBRD1, PIP5K1C, TCP11, LIF, CA12, SENP7, RARRES1, LACTB, HPDL, TMEM109, RPP25, SLC7A7, STAMBPL1, MACROH2A2, VSTM1, PDE9A, RAD51, CNTN4, TMEM86A, PSD3, FGF21, CCM2L, MVB12B, NABP1, MAP3K2, EPCAM, SLC66A1, PTP4A3, AUH, TCTN3, ALYREF, TTC12, PLEKHH3, GMDS, PPP1R14B, PRF1, CBX5, TBC1D30, SLC25A32, PNPLA8, PRTN3, HMGCS1, SLC38A6, OAF, TAMM41, B3GALT6, RNASEH2B, ADCY6, GPR35, SLC26A6, SLC25A40, OLR1, APOLD1, RAB8B, RNLS, MID1IP1, NQO1, TNFRSF25, CCER2, UMODL1, EXTL1, SLC17A9, RACGAP1, PDE4C, ABCG1, CD99L2, MXI1, TFIP11, ANGPT4, VPS54, CD72, LBH, EVL, DYNLT3, TLR8, FRRS1, MVK, ACSL1, DHCR24, ST8SIA1, FSCN2, SCRN3, STX11, C3orf18, DERL3, NEU1, RBFOX3, SLC16A7, SLC25A10, CHEK1, MIF, CABLES1, FAM117A, PROB1, FAH, MAPK6, GSTK1, ITPRIPL1, CLEC12B, ARL4A, SDF2L1, FASN, GSPT2, C18orf32, EGFL8, PAFAH2, PFKFB2, S100A12, JAML, FAM8A1, LYRM4, CACNB1, IPMK, ATOSA, GABARAPL1, TXNL4B, NAGK, DNAJB13, MYO10, DNAI1, WASF3, SERPINB6, IGF2R, C2orf72, OPLAH, SNX8, ARSG, PLP2, MAMDC2, CACNA2D1, CTNND2, ZNF664, IDI1, CDCP1, ATP6V1G3, CDIP1, S100A8, WNK2, F3, ELK4, DPF3, DGAT2, SCAMP1, PIRT, TSPAN7, MAGEH1, CCDC85B, NOTCH4, MAP3K8, TBC1D19, PIK3C2B, ADAM8, EPHB3, LRATD2, ABI2, FRMD3, FRMPD4, ETV5, TNFSF11, PUSL1, RNF43, CHD5, TSEN2, IRF7, RAD51AP1, CACNB4, PLA2G6, H2BC18, E2F1, SLC36A2, PPP2R3A, CPD, PKP2, ZNF219, AZIN2, ANKRD22, DIAPH2, CASQ2, ABCA9, DENND3, NUDT7, TMEM44, ATL1, NEDD4L, ZFP36L1, SPON1, MSL3, ECHDC2, DDIT3, RFLNB, CORIN, LXN, KIF15, TSPAN33, PRDM1, PTPN13, CD82, FER, CPEB4, SFT2D2, FURIN, PAK1, CSNK1G1, TNC, ITPKC, TMPRSS13, URB1, STXBP5, PYCR1, HAUS8, CREG1, ENHO, PLS1, ARG2, LEF1, DNMT1, EXOSC5, PLXNB1, BMP1, SCML4, TGM3, ADCYAP1R1, PYCR3, SPOCK2, CD68, CDH3, ATP13A2, WWC2, NMRAL1, SLC26A11, TRERF1, CFAP99, NXN, ATP8B2, SEMA5A, SVIL, TMEM8B, MINDY1, HPS6, PTGDR, SRGAP1, FAM178B, MMP2, MAP2, MGAM2, FBXO34, EGR2, GNA11, OLFML3, IL10, SPINDOC, PXYLP1, SLC22A15, E2F5, SLC9B2, WNK4, C5AR2, P2RY1, MAGI2, NEK3, ZNF541, HTR4, GABRA3, ANKRD63, NREP, FAM135A, ST3GAL5, DOCK3, TSPAN11, GGCT, SFXN5, MARCHF3, DRAM1, CASTOR2, BCL2, SPMIP1, RNF128, SLC12A4, ASAP2, FGD6, PRIMPOL, AFMID, FUZ, MAP3K13, PPEF1, GSN, PWP2, MBOAT1, PIGA, FMOD, HACD4, JCAD, RTL5, ARHGAP12, RBSN, NCOA2, ZSWIM6, FBXW8, CREBL2, DIP2C, TBX6, CENPS, NAALADL1, EMB, AFAP1, PLEKHG2, MSRB1, SMC1B, LZTS3, BUB1, FABP7, NR4A2, PMEPA1, COL11A2, SLCO4C1, CST3, GBX1, GFRA2, TRAM2, TLR7, CP, RFFL, AGBL2, C8orf82, SLC25A13, IFNAR1, ITM2A, WDHD1, NFKBIZ, AP3M2, TPK1, FAT4, DVL3, NR1D2, KLF3, LRRC75A, ACVR1B, LURAP1, PRSS57, KCNJ2, TRIP6, OSM, NCS1, MCM3, DDAH2, WNT10B, PLEKHH2, HSH2D, GFI1B, IL18R1, SELENBP1, TTC7B, MFSD12, CCDC8, STK26, MGAT4A, STEAP4, SESN3, SLC40A1, RAB11FIP3, ST7, APOF, SLC2A4RG, HSPA12B, CAMK2A, GAP43, EXT1, POMGNT2, LDLR, TALDO1, ARHGEF40, NPTX1, MN1, NDUFAF8, WDR19, SLC9A3, SCRG1, ZNF580, LDOC1, SNN, HLA-DOB, SPMIP2, TRIM16, TMEM74, CBS, GAR1, BLNK, ABHD8, ZBTB48, ATP6V0A2, UPK1B, SMKR1, TP53INP1, ST3GAL6, UBASH3A, FBXL22, LYPLA1, XYLB, TBC1D24, RECQL4, MSI1, ERCC1, XPA, EVA1B, LRIG3, ALG14, SEPTIN11, IFIT1, SEPTIN8, LHPP, PEAR1, RIPOR3, SPRED2, TESC, GAPT, NBDY, CMPK2, MAP3K6, FN1, ZNF821, NPHP1, B4GALNT1, RND2, SNX18, HMOX2, CLEC4F, KAZN, FDPS, ACTA2, DNAH6, WFDC2, ENG, KRCC1, ITGB4, NUTM1, SESTD1, SNRPF, STARD4, ZNF512B, PTPN12, CXCR5, TNFRSF19, CAMKK2, ZDHHC18, ZC2HC1C, TSPAN5, FBXO36, MYLK3, CASK, MBOAT2, RAB11FIP2, GADD45B, ZNF366, SNRPA, HEBP1, RMDN3, CALHM2, FCRLA, GPR68, SCD, DMKN, BCAT1, ARID5B, IQSEC3, CMC1, PHEX, TMC4, TRPC1, MEIOB, PGAP4, ARSB, PDGFB, GPAM, MLXIPL, LPAR3, REC8, LGR4, SCML2, TVP23A, NAP1L3, NAPSA, QTRT1, ADCK1, NALF2, OSTM1, HES4, PRKG1, RNFT2, STX3, KCNK17, SLC25A47, TAF4B, FNDC3B, SPATA1, OTUD1, ARL8B, RAI1, CCDC102A, NCDN, C1orf54, SLC49A4, LY96, TEAD2, PLOD1, LAG3, SH2D3A, TFRC, SLC5A4, CTPS1, AGPAT3, KCNK6, BARD1, ZBP1, PUS7L, DUS2, OSBPL1A, PRKD2, GAREM1, HES1, KLHL13, PRDM11, MAPKBP1, KIF18A, SAMD11, WDR18, APBA1, PIKFYVE, DZIP3, FKBP4, TP53BP2, PALMD, PSTPIP1, NOC4L, FKBP1B, BACH1, RELL1, SPN, ZNF404, HTR7, UCK2, SIRAL1, RCBTB2, ACOT7, NAGLU, FNDC9, BATF3, IL20RB, CARD11, CORO6, GINS2, FAM234A, DNPH1, TBXA2R, CTSF, DHODH, CD40, GRWD1, FYB1, ARHGEF25, ZNF385A, NME1, ZNF648, CCDC126, ADORA3, FADS1, FBXW9, FARP2, FCRL1, GAS2L1, BTBD8, SORD, ZFYVE16, TET1, CRACR2A, HLA-DRA, USP35, TGM1, GALNT12, C8orf34, BSPRY, BTG3, CDK17, FBL, PFKFB3
Column: Table1.xlsx-bulk_cDC2_vs_mono-Unnamed_7

Paper: PMC12606228 (part 3 of 13)
